Paper: PMC5381542
Source: Rummagene, which extracts columns of genes from supplementary tables. Genes are given as human symbols even where the study used another organism, and not in the table's order.

Column: srep05460-s2.xls-Sheet1-Unnamed_11
Caption: Supplementary InformationTable S2
Genes (21): SHROOM3 AOX1 SMARCAD1 CAMK2G HMCN1 CDC6 RBFOX1 TECRL PLA2G2F PHLPP2 CHRNA6 BRINP3 NEDD9 MPPE1 DYNC1LI1 STXBP5 SNUPN COL16A1 ANO4 GRTP1 LAMB1

Column: srep05460.nxml--Gene
Caption: in Fig. 2, and the genes involved in the above-mentioned regions are shown in **Table 4**  Selected LOH regions in the metastatic lesionRBM5SEMA3FPRSS45PLXNB1FBXW12ALS2CLNBEAELF1CNOT1CDH3PLEKHG4EDC4DPEP3ACDEXOC3L1PMFBP1CEACAM familyZNF familyMMP family
Genes (15): CNOT1 NBEA CDH3 DPEP3 EXOC3L1 PLEKHG4 EDC4 ALS2CL FBXW12 ELF1 RBM5 PLXNB1 ACD SEMA3F PMFBP1
